Paper: PMC9524157
Gene lists read by software from the paper's tables and supplementary files (Rummagene). Names were converted to human gene symbols, whatever the organism studied; row order is not kept.

Column: fcell-10-982564.nxml--Gene
Caption: pathways (Figure 2) and the eye diseases associated with gene mutation in these pathways (**Table 1**)  Summary of common gene mutations and ocular symptoms in peroxisomal disordersACOX1AGPSAGXTALDH3A2/FALDHAMACRFAR1GNPATHACL1HSD17B4/MFE2PEX family genesPHYHSCPx/SCP2
Genes (8): FAR1 PHYH AMACR AGPS HACL1 GNPAT ACOX1 AGXT
